Paper: PMC7505844 (part 2 of 3)
Source: Rummagene, which extracts columns of genes from supplementary tables. Genes are given as human symbols even where the study used another organism, and not in the table's order.

Column: 41467_2020_18513_MOESM5_ESM.xlsx-d_1607_SS2_5_10x_PB_SF_T_cells-gene
Caption: and immediately (0.5–4 h) processed for mass cytometry (CyTOF) and single-cell RNA sequencing (Fig. **1a**)  Supplementary Data 1
Genes (2444): AAK1, AAMP, AATF, ABCE1, ABHD14B, ABI1, ABI3, ABLIM1, ABRACL, ABT1, ACAA1, ACADM, ACADVL, ACAP1, ACAP2, ACAT1, ACAT2, ACD, ACIN1, ACOT7, ACP1, ACTB, ACTG1, ACTN4, ACTR1A, ACTR2, ACTR3, ACYP1, ADA, ADAM10, ADAR, ADCY7, ADD3, ADGRE5, ADH5, ADI1, ADK, ADRM1, ADSL, ADSS2, AGGF1, AHNAK, AIDA, AIP, AK2, AK3, AKAP13, AKAP9, AKIRIN1, AKIRIN2, AKNA, AKR1A1, AKR1B1, AKR7A2, ALDOA, ALG5, ALKBH7, ALOX5AP, AMD1, ANAPC11, ANAPC16, ANAPC5, ANKRD12, ANKRD44, ANP32A, ANP32B, ANP32E, ANXA1, ANXA11, ANXA2, ANXA2R, ANXA5, ANXA6, ANXA7, AOAH, AP1G1, AP1G2, AP1M1, AP1S2, AP2B1, AP2M1, AP2S1, AP3B1, AP3S1, APBB1IP, APEX1, APH1A, APIP, APMAP, APOBEC3C, APOBEC3G, APOBEC3H, APOL6, APRT, AQP3, ARAP2, ARF1, ARF4, ARF5, ARF6, ARGLU1, ARHGAP1, ARHGAP11A, ARHGAP15, ARHGAP25, ARHGAP30, ARHGAP4, ARHGAP9, ARHGDIA, ARHGDIB, ARHGEF1, ARHGEF3, ARHGEF6, ARID4B, ARID5B, ARIH2, ARL2BP, ARL4C, ARL5A, ARL6IP1, ARL6IP4, ARL6IP5, ARL6IP6, ARLN, ARMC8, ARPC1A, ARPC1B, ARPC2, ARPC3, ARPC4, ARPC5, ARPC5L, ARPP19, ASF1A, ASF1B, ASPM, ATAD2, ATAD5, ATF2, ATF4, ATF7IP, ATF7IP2, ATG12, ATG3, ATG5, ATIC, ATM, ATOX1, ATP1A1, ATP1B3, ATP2A3, ATP2B1, ATP2B4, ATP5F1A, ATP5F1B, ATP5F1C, ATP5F1E, ATP5IF1, ATP5MC3, ATP5MF, ATP5MG, ATP5MJ, ATP5MK, ATP5PB, ATP5PF, ATP6AP2, ATP6V0B, ATP6V0C, ATP6V0D1, ATP6V0E1, ATP6V0E2, ATP6V1D, ATP6V1F, ATP6V1G1, ATP8A1, ATRAID, ATRX, ATXN10, AUP1, AURKAIP1, AURKB, AZIN1, B2M, B3GNT2, BACC1, BAD, BANF1, BARD1, BATF, BAX, BAZ1A, BAZ1B, BBLN, BCAP31, BCCIP, BCL2L12, BCL7B, BCLAF1, BDP1, BECN1, BFAR, BIN1, BIN2, BIRC2, BIRC3, BIRC5, BLOC1S1, BLOC1S2, BLVRA, BNIP2, BNIP3L, BOLA3, BPTF, BRCA2, BRD2, BRD4, BRK1, BRMS1, BRWD1, BSG, BST2, BTF3, BTF3L4, BTG1, BTG2, BTG3, BTN3A2, BUB3, BUD31, BZW1, BZW2, C11orf58, C12orf57, C12orf75, C14orf119, C16orf54, C19orf53, C1D, C1GALT1, C1QBP, C1orf162, C1orf35, C22orf39, C6orf62, C6orf89, C9orf78, CA5B, CACYBP, CALCOCO2, CALHM2, CALM1, CALM2, CALM3, CALR, CAMK4, CAMLG, CAMTA1, CAND1, CANX, CAP1, CAPN2, CAPRIN1, CAPZA1, CAPZA2, CAPZB, CARD16, CARHSP1, CASP1, CASP2, CASP3, CASP4, CASP8, CAST, CBLB, CBX3, CBX5, CCAR1, CCDC107, CCDC12, CCDC124, CCDC167, CCDC25, CCDC28A, CCDC28B, CCDC47, CCDC85B, CCDC90B, CCL4, CCL5, CCM2, CCNA2, CCNB2, CCND3, CCNDBP1, CCNG1, CCNH, CCNI, CCNL1, CCR7, CCT2, CCT3, CCT4, CCT5, CCT7, CCT8, CD164, CD2, CD247, CD27, CD28, CD2BP2, CD320, CD37, CD3D, CD3E, CD3G, CD4, CD40LG, CD44, CD46, CD47, CD48, CD5, CD52, CD53, CD58, CD59, CD6, CD63, CD69, CD7, CD74, CD82, CD84, CD8A, CD8B, CD96, CD99, CDC123, CDC14A, CDC20, CDC25B, CDC37, CDC42, CDC42EP3, CDC42SE1, CDC42SE2, CDC50A, CDC5L, CDCA4, CDCA7, CDK1, CDK2AP2, CDK4, CDKN1B, CDKN2A, CDKN3, CDS2, CELF2, CENPC, CENPF, CENPH, CENPK, CENPM, CENPN, CENPU, CENPW, CEP20, CEP350, CEP57, CEP78, CERS2, CFAP20, CFDP1, CFL1, CFLAR, CHAMP1, CHCHD1, CHCHD2, CHCHD3, CHD1, CHD2, CHD4, CHEK1, CHIC2, CHMP1A, CHMP2A, CHRAC1, CHST12, CHTF8, CHTOP, CHURC1, CIAO1, CIAO2A, CIB1, CIRBP, CISD2, CISD3, CISH, CKAP2, CKAP2L, CKAP5, CKLF, CKS1B, CKS2, CLDND1, CLEC2B, CLEC2D, CLIC1, CLIC3, CLINT1, CLIP1, CLNS1A, CLPP, CLSPN, CLTA, CLTC, CMAS, CMC1, CMC2, CMTM6, CMTM7, CNBP, CNIH1, CNN2, CNOT1, CNOT2, CNOT7, CNOT8, CNPPD1, CNPY3, CNTRL, COA1, COA3, COA4, COA5, COMMD1, COMMD2, COMMD4, COMMD5, COMMD6, COMMD7, COMT, COMTD1, COPB1, COPB2, COPE, COPS3, COPS4, COPS5, COPS6, COPS8, COPZ1, COQ4, CORO1A, CORO1B, COTL1, COX14, COX16, COX17, COX20, COX4I1, COX5A, COX5B, COX6A1, COX6B1, COX6C, COX7A2, COX7A2L, COX7B, COX7C, COX8A, COXFA4, CPSF6, CRELD2, CRIP1, CRIPT, CRLF3, CRTAP, CS, CSDE1, CSK, CSNK1A1, CSRP1, CST7, CSTB, CTDSP1, CTDSPL2, CTLA4, CTR9, CTSA, CTSB, CTSC, CTSD, CTSW, CUL4A, CUTA, CWC15, CXCR3, CXCR4, CXCR6, CYB561D2, CYB5A, CYB5B, CYB5R3, CYB5R4, CYBA, CYC1, CYCS, CYFIP2, CYLD, CYRIB, CYTH1, CYTIP, DAD1, DAP3, DARS1, DAZAP1, DAZAP2, DBF4, DBI, DBNL, DCAF13, DCAF7, DCK, DCP2, DCPS, DCTN1, DCTN2, DCTN3, DCTPP1, DCUN1D5, DCXR, DDA1, DDB1, DDB2, DDIT4, DDOST, DDT, DDX17, DDX18, DDX24, DDX27, DDX39A, DDX3X, DDX46, DDX5, DDX50, DDX6, DECR1, DEF6, DEGS1, DEK, DENND10, DENND2D, DENR, DEPDC1B, DERL1, DGCR6L, DGKA, DGUOK, DHFR, DHPS, DHRS7, DHX15, DHX30, DHX9, DIAPH1, DICER1, DIDO1, DLD, DLGAP5, DMTF1, DNAJA1, DNAJA2, DNAJB1, DNAJB11, DNAJB6, DNAJC1, DNAJC15, DNAJC19, DNAJC2, DNAJC3, DNAJC8, DNAJC9, DNMT1, DNPH1, DNTTIP2, DOCK10, DOCK11, DOCK2, DOCK8, DOK2, DPM2, DPP7, DPY30, DR1, DRAM2, DRAP1, DSTN, DTL, DTYMK, DUSP1, DUSP2, DUSP23, DUT, DYNC1H1, DYNC1LI1, DYNC2I2, DYNLL1, DYNLRB1, DYNLT1, EAPP, EBNA1BP2, EBP, ECHDC1, ECI2, EDF1, EED, EEF1A1, EEF1B2, EEF1D, EEF1G, EEF2, EEIG1, EFCAB14, EHD1, EID1, EIF1, EIF1AX, EIF1AY, EIF1B, EIF2A, EIF2AK1, EIF2AK2, EIF2S1, EIF2S2, EIF2S3, EIF3A, EIF3D, EIF3E, EIF3F, EIF3G, EIF3H, EIF3I, EIF3K, EIF3L, EIF3M, EIF4A1, EIF4A2, EIF4A3, EIF4B, EIF4E, EIF4E2, EIF4EBP1, EIF4EBP2, EIF4G1, EIF4G2, EIF4H, EIF5, EIF5A, EIF5B, EIF6, ELF1, ELOB, ELOC, ELOVL5, EMB, EMC3, EMC4, EMC7, EMC8, EML4, EMP3, ENO1, ENSA, ENY2, EPB41, EPC1, EPS15, ERCC1, ERGIC2, ERGIC3, ERH, ERICH1, ERN1, ERP29, ERP44, ESD, ESYT1, ETFA, ETFB, ETNK1, ETS1, EVL, EWSR1, EXOSC3, EXOSC8, EZH2, EZR, F2R, FAAP20, FABP5, FAM107B, FAM111A, FAM111B, FAM133B, FAM13B, FAM177A1, FAM204A, FAM32A, FANCI, FARSA, FAS, FAU, FBL, FBXL5, FBXO22, FBXO5, FBXO7, FBXW5, FCMR, FDFT1, FDPS, FEN1, FERMT3, FGFBP2, FGFR1OP2, FHIP2A, FIBP, FIP1L1, FIS1, FKBP11, FKBP1A, FKBP2, FKBP3, FKBP5, FLI1, FLNA, FLOT2, FLT3LG, FMNL1, FNBP1, FNBP4, FOS, FOXN2, FOXP1, FOXP3, FRG1, FRYL, FTH1, FTL, FUBP1, FUNDC2, FUS, FXR1, FXYD5, FYB1, FYN, FYRD1, G3BP1, G3BP2, GABARAP, GABARAPL2, GADD45GIP1, GALM, GAPDH, GATA3, GBP2, GBP5, GCC2, GCHFR, GDI2, GET3, GGCT, GGH, GGNBP2, GHITM, GID8, GIMAP4, GIMAP7, GINS2, GIT2, GLG1, GLIPR1, GLIPR2, GLOD4, GLRX, GLRX3, GMCL1, GMFG, GMNN, GMPS, GNAI2, GNAI3, GNAS, GNB1, GNB2, GNG2, GNG5, GNLY, GOLGA4, GOLGA7, GOLM2, GOLPH3, GOLT1B, GON4L, GOT2, GPAA1, GPATCH8, GPBP1, GPI, GPR183, GPR65, GPS1, GPX1, GPX4, GRAP2, GRB2, GRPEL1, GRSF1, GSTK1, GSTM1, GSTO1, GSTP1, GTF2A2, GTF2B, GTF3A, GTF3C6, GUK1, GUSB, GYG1, GYPC, GZMA, GZMB, GZMH, GZMK, GZMM, H1-2, H1-3, H1-4, H1-5, H2AC17, H2AJ, H2AX, H2AZ1, H2AZ2, H3-3A, H3-3B, H4C3, HACD3, HADH, HADHA, HADHB, HARS1, HAT1, HAUS1, HAX1, HBS1L, HCFC1, HCLS1, HCST, HDAC1, HDAC2, HDDC2, HECTD1, HELLS, HENMT1, HERPUD1, HIF1A, HIGD2A, HINT1, HINT2, HIRIP3, HLA-A, HLA-B, HLA-C, HLA-DMA, HLA-DPA1, HLA-DPB1, HLA-DQA1, HLA-DQA2, HLA-DQB1, HLA-DRA, HLA-DRB1, HLA-DRB5, HLA-E, HLA-F, HM13, HMGA1, HMGB1, HMGB2, HMGB3, HMGN1, HMGN2, HMGN3, HMGN4, HMGXB4, HMOX2, HNRNPA0, HNRNPA1, HNRNPA2B1, HNRNPA3, HNRNPAB, HNRNPC, HNRNPD, HNRNPDL, HNRNPF, HNRNPH1, HNRNPH3, HNRNPK, HNRNPL, HNRNPLL, HNRNPM, HNRNPR, HNRNPU, HNRNPUL1, HOPX, HOXB2, HP1BP3, HPGD, HPRT1, HPS1, HSBP1, HSD17B10, HSP90AA1, HSP90AB1, HSP90B1, HSPA14, HSPA4, HSPA5, HSPA8, HSPA9, HSPD1, HSPE1, HTATIP2, HTATSF1, HUWE1, IAH1, IARS2, ICAM2, ICAM3, ID2, IDH2, IDH3B, IDH3G, IDS, IER2, IER3IP1, IFI16, IFI27L1, IFI27L2, IFI35, IFI6, IFITM1, IFITM2, IFITM3, IFNAR2, IFNGR1, IFT25, IGBP1, IK, IKZF1, IKZF2, IKZF3, IL10RA, IL10RB, IL12RB1, IL16, IL2RA, IL2RB, IL2RG, IL32, IL6ST, IL7R, ILF2, ILF3, ILK, IMMT, IMP3, IMPDH2, INPP4B, INPP5D, IQGAP1, IRF1, IRF2, IRF7, ISCA2, ISCU, ISG15, ISG20, IST1, ITGA4, ITGAE, ITGAL, ITGB1, ITGB1BP1, ITGB2, ITK, ITM2A, ITM2B, ITM2C, ITPA, ITSN2, IVNS1ABP, JAGN1, JAK1, JAK3, JAKMIP1, JAML, JOSD2, JPT1, JTB, JUN, JUNB, KANSL1, KATNBL1, KCNAB2, KCTD20, KDELR1, KDELR2, KDM5A, KEAP1, KGD4, KHDRBS1, KIF11, KIF20B, KIF22, KIF2A, KIF5B, KIFC1, KLF2, KLF6, KLHDC2, KLRB1, KLRC1, KLRD1, KLRG1, KMT2A, KMT2E, KNL1, KPNA2, KPNA3, KPNB1, KRAS, KRR1, KRT10, KRTCAP2, KTN1, KXD1, LAG3, LAGE3, LAMTOR1, LAMTOR2, LAMTOR4, LAMTOR5, LANCL1, LAPTM5, LASP1, LAT, LBH, LBR, LCK, LCMT1, LCP1, LCP2, LDHA, LDHB, LDLRAP1, LEF1, LEPROTL1, LGALS1, LGALS3, LIG1, LIMA1, LIMD2, LIME1, LIMS1, LITAF, LMAN1, LMAN2, LMBRD1, LMNA, LMNB1, LNPEP, LPXN, LRPAP1, LRRC58, LRRFIP1, LSM1, LSM12, LSM14A, LSM2, LSM3, LSM4, LSM5, LSM6, LSM7, LSM8, LSP1, LTAP1, LTB, LUC7L2, LUC7L3, LY6E, LYAR, LYPLA1, LYRM4, LYST, LZIC, M6PR, MACF1, MACROH2A1, MAD1L1, MAD2L1, MAD2L2, MAF1, MAGOH, MAL, MANF, MAP1LC3B, MAP2K3, MAP4K1, MAPK1IP1L, MAPRE1, MAT2A, MAT2B, MAX, MBNL1, MBP, MCL1, MCM2, MCM3, MCM4, MCM5, MCM6, MCM7, MCRS1, MCTS1, MCUB, MDH1, MDH2, MDM2, ME2, MEA1, MEAF6, MED10, MED15, MED28, MED30, MED4, MEMO1, METAP1, METAP2, METTL5, METTL9, MFF, MFNG, MGAT1, MGAT4A, MGST3, MICOS10, MICOS13, MICU2, MIEN1, MIER1, MIF, MIF4GD, MIS18BP1, MKI67, MLF2, MMADHC, MND1, MOB1A, MORF4L1, MPC1, MPC2, MPHOSPH8, MPLKIP, MPPE1, MPV17, MRFAP1, MRPL10, MRPL11, MRPL13, MRPL14, MRPL16, MRPL17, MRPL18, MRPL20, MRPL21, MRPL22, MRPL27, MRPL28, MRPL3, MRPL33, MRPL34, MRPL36, MRPL37, MRPL4, MRPL41, MRPL42, MRPL43, MRPL47, MRPL48, MRPL51, MRPL52, MRPL54, MRPL55, MRPL57, MRPL9, MRPS11, MRPS16, MRPS18C, MRPS21, MRPS23, MRPS24, MRPS26, MRPS33, MRPS34, MRPS35, MRPS5, MRPS6, MSN, MT-ATP6, MT-ATP8, MT-CO1, MT-CO2, MT-CO3, MT-CYB, MT-ND1, MT-ND2, MT-ND3, MT-ND4, MT-ND4L, MT-ND5, MT-ND6, MT1E, MT1X, MT2A, MTCH1, MTCH2, MTDH, MTFP1, MTG1, MTHFD1, MTHFS, MTIF3, MYADM, MYC, MYCBP2, MYD88, MYDGF, MYH9, MYL12A, MYL12B, MYL6, MYL6B, MYO1F, MYO1G, MZT1, MZT2A, MZT2B, N4BP2L2, NAA20, NAA38, NAA50, NAA60, NACA, NAP1L1, NAP1L4, NAPA, NASP, NBEAL1, NBN, NCAPD2, NCAPD3, NCAPG2, NCAPH2, NCBP2AS2, NCF4, NCK1, NCKAP1L, NCOA4, NCOR1, NCOR2, NCR3, NDC80, NDFIP1, NDUFA1, NDUFA11, NDUFA12, NDUFA13, NDUFA2, NDUFA3, NDUFA5, NDUFA6, NDUFA8, NDUFAB1, NDUFAF3, NDUFAF4, NDUFB1, NDUFB10, NDUFB11, NDUFB2, NDUFB3, NDUFB4, NDUFB6, NDUFB7, NDUFB9, NDUFC1, NDUFC2, NDUFS2, NDUFS3, NDUFS5, NDUFS6, NDUFS7, NDUFS8, NDUFV1, NDUFV2, NDUFV3, NECAP2, NEDD1, NEDD8, NELFCD, NELFE, NELL2, NEMF, NFATC3, NFKBIA, NFU1, NFYC, NGRN, NHERF1, NHP2, NIBAN1, NIN, NIP7, NIPA2, NIPBL, NKG7, NKTR, NLRC3, NLRC5, NME2, NMRAL1, NOL7, NONO, NOP10, NOP53, NOP58, NOSIP, NPC2, NPEPPS, NPM1, NR3C1, NRAS, NRDC, NRM, NSA2, NSD2, NSL1, NT5C, NT5C3A, NTAN1, NTMT1, NTPCR, NUBP2, NUCB1, NUCB2, NUCKS1, NUCLEOLIN, NUDC, NUDCD2, NUDT1, NUDT21, NUDT22, NUDT5, NUMA1, NUP107, NUP210, NUP50, NUSAP1, NUTF2, NXT1, OAZ1, OCIAD1, OCIAD2, ODF2L, OGT, OLA1, OPTN, ORC6, ORMDL1, ORMDL2, OSBPL8, OST4, OSTC, OSTF1, OTUB1, OXA1L, OXCT1, P2RY8, P4HB, PA2G4, PABPC1, PAFAH1B1, PAFAH1B3, PAG1, PAGR1, PAICS, PAIP2, PAK2, PAPOLA, PARK7, PARL, PARP1, PARP14, PARP4, PARP8, PARVG, PASK, PBRM1, PBXIP1, PCBP1, PCBP2, PCGF5, PCIF1, PCLAF, PCM1, PCMT1, PCNA, PCNP, PCSK7, PDAP1, PDCD1, PDCD10, PDCD4, PDCD5, PDCD6, PDCD6IP, PDCL3, PDE6D, PDHB, PDIA3, PDIA4, PDIA6, PDLIM2, PDS5B, PDZD11, PEBP1, PET100, PFDN2, PFDN4, PFDN5, PFKL, PFKP, PFN1, PGAM1, PGK1, PGLS, PHB1, PHB2, PHC3, PHF1, PHF11, PHF19, PHF20L1, PHF3, PHIP, PHKG2, PHPT1, PHTF2, PIAS1, PIGC, PIH1D1, PIK3CD, PIK3IP1, PIK3R1, PIM1, PIM2, PIN1, PIP4K2A, PITPNB, PJA2, PKM, PKMYT1, PLAAT3, PLAAT4, PLEK, PLEKHJ1, PLGRKT, PLP2, PMPCB, PMVK, PNISR, PNN, PNP, PNRC1, PNRC2, POLD2, POLD3, POLD4, POLDIP2, POLE3, POLE4, POLK, POLR1D, POLR1H, POLR2C, POLR2E, POLR2F, POLR2G, POLR2H, POLR2I, POLR2J, POLR2K, POLR2L, POLR3GL, POLR3K, POMP, POP4, POP7, PPA1, PPCS, PPDPF, PPHLN1, PPIA, PPIB, PPID, PPIF, PPIG, PPIH, PPIP5K2, PPM1G, PPP1CA, PPP1CB, PPP1CC, PPP1R11, PPP1R12A, PPP1R15A, PPP1R18, PPP1R2, PPP1R7, PPP2CA, PPP2R1A, PPP2R3C, PPP2R5C, PPP2R5E, PPP3CC, PPP4C, PPP4R3A, PPP4R3B, PPP5C, PPP6C, PPP6R2, PPP6R3, PPT1, PRDM1, PRDX1, PRDX2, PRDX3, PRDX4, PRDX5, PRDX6, PRELID1, PRELID3B, PREX1, PRF1, PRKACB, PRKAR1A, PRKCB, PRKCH, PRKDC, PRMT2, PRNP, PRPF31, PRPF38A, PRPF38B, PRPF40A, PRPF8, PRPS1, PRPSAP1, PRR13, PRRC2A, PRRC2C, PSAP, PSD4, PSIP1, PSMA1, PSMA3, PSMA4, PSMA5, PSMA6, PSMA7, PSMB1, PSMB10, PSMB2, PSMB3, PSMB4, PSMB6, PSMB7, PSMB8, PSMB9, PSMC1, PSMC2, PSMC3, PSMC4, PSMC5, PSMC6, PSMD1, PSMD10, PSMD11, PSMD13, PSMD14, PSMD3, PSMD4, PSMD6, PSMD7, PSMD8, PSMD9, PSME1, PSME2, PSME3, PSME3IP1, PSMF1, PSMG2, PSTPIP1, PTBP1, PTBP3, PTDSS1, PTGER2, PTGES3, PTMA, PTP4A2, PTPMT1, PTPN11, PTPN2, PTPN22, PTPN4, PTPN6, PTPN7, PTPRC, PTPRCAP, PTRHD1, PTTG1, PUF60, PUM2, PWP1, PXN, PYCARD, PYHIN1, PYM1, PYURF, R3HDM1, R3HDM4, RAB10, RAB11A, RAB11B, RAB18, RAB1B, RAB27A, RAB29, RAB2A, RAB37, RAB5C, RAB6A, RAB7A, RAB8A, RAB8B, RABAC1, RABEP1, RABGAP1L, RABGGTB, RABIF, RAC1, RAC2, RACK1, RAD21, RAD23A, RAD51, RAD51AP1, RAD51C, RAF1, RALA, RALGDS, RALY, RAN, RANBP1, RANGRF, RAP1A, RAP1B, RAP1GDS1, RASA2, RASA3, RASGRP1, RASGRP2, RASSF1, RASSF5, RB1, RBBP4, RBBP7, RBBP8, RBCK1, RBIS, RBL1, RBL2, RBM17, RBM25, RBM3, RBM39, RBM42, RBM8A, RBMX, RBPJ, RBX1, RCAN3, RCSD1, RECQL, REEP5, REL, RER1, RESF1, REXO2, RFC1, RFC2, RFC4, RGL4, RGS10, RGS14, RGS19, RHBDD2, RHEB, RHNO1, RHOA, RHOF, RHOG, RHOH, RIOK3, RIPOR2, RMDN1, RNASEH2A, RNASEH2B, RNASEH2C, RNASEK, RNASET2, RNF10, RNF114, RNF149, RNF167, RNF181, RNF19A, RNF213, RNF4, RNF7, RNH1, RNPS1, RO60, ROCK1, ROMO1, RORA, RPA1, RPA2, RPA3, RPIA, RPL10, RPL10A, RPL11, RPL12, RPL13, RPL13A, RPL14, RPL15, RPL17, RPL18, RPL18A, RPL19, RPL21, RPL22, RPL23, RPL23A, RPL24, RPL26, RPL26L1, RPL27, RPL27A, RPL28, RPL29, RPL3, RPL30, RPL31, RPL32, RPL34, RPL35, RPL35A, RPL36, RPL36A, RPL36AL, RPL37, RPL37A, RPL38, RPL39, RPL39L, RPL4, RPL41, RPL5, RPL6, RPL7, RPL7A, RPL7L1, RPL8, RPL9, RPLP0, RPLP1, RPLP2, RPN1, RPN2, RPS10, RPS11, RPS12, RPS13, RPS14, RPS15, RPS15A, RPS16, RPS17, RPS18, RPS19, RPS19BP1, RPS2, RPS20, RPS21, RPS23, RPS24, RPS25, RPS26, RPS27, RPS27A, RPS27L, RPS28, RPS29, RPS3, RPS3A, RPS4X, RPS4Y1, RPS5, RPS6, RPS6KA1, RPS7, RPS8, RPS9, RPSA, RPUSD3, RRM1, RRM2, RRP1B, RRP7A, RSBN1L, RSL1D1, RSL24D1, RSRC1, RSRC2, RSRP1, RSU1, RTCA, RTCB, RTF1, RTKN2, RTN3, RTN4, RTRAF, RUNX1, RUNX3, RUVBL1, RWDD1, RWDD4, S100A10, S100A11, S100A4, S100A6, S100PBP, S1PR1, SAE1, SAFB, SAMD3, SAMD9, SAMD9L, SAMHD1, SAMM50, SAP18, SAP30BP, SAR1A, SAR1B, SARAF, SASH3, SAT1, SBNO1, SCAF11, SCAMP2, SCAND1, SCML4, SCP2, SDCBP, SDF2, SDF2L1, SDF4, SDHA, SDHB, SDHC, SDHD, SEC11A, SEC11C, SEC13, SEC14L1, SEC61A1, SEC61B, SEC61G, SEC62, SELL, SELPLG, SEMA4D, SERBP1, SERF2, SERINC1, SERINC3, SERP1, SERPINB1, SET, SETD2, SETX, SF1, SF3A3, SF3B1, SF3B2, SF3B3, SF3B4, SF3B5, SF3B6, SFPQ, SFT2D2, SFXN1, SH2D1A, SH3BGRL, SH3BGRL3, SH3BP5, SH3GLB1, SH3KBP1, SHFL, SHISA5, SHKBP1, SHMT2, SIGIRR, SIN3A, SIRPG, SIT1, SIVA1, SKA2, SKAP1, SKP1, SLA, SLA2, SLAMF6, SLBP, SLC20A1, SLC25A11, SLC25A24, SLC25A3, SLC25A39, SLC25A46, SLC25A5, SLC25A6, SLC2A3, SLC38A1, SLC38A2, SLC3A2, SLC44A2, SLC4A10, SLC75A1, SLF1, SLFN5, SLIRP, SLTM, SMAD2, SMARCA5, SMARCB1, SMARCE1, SMC1A, SMC2, SMC3, SMC4, SMC5, SMCHD1, SMDT1, SMG1, SMIM10L1, SMIM12, SMIM15, SMS, SNAP47, SNAPC5, SNAPIN, SNRNP200, SNRNP25, SNRNP40, SNRNP70, SNRPA, SNRPA1, SNRPB, SNRPB2, SNRPC, SNRPD1, SNRPD2, SNRPD3, SNRPE, SNRPF, SNRPG, SNU13, SNW1, SNX1, SNX10, SNX17, SNX2, SNX20, SNX3, SNX5, SNX6, SOD1, SON, SORL1, SP100, SP140, SPAG7, SPC25, SPCS1, SPCS2, SPCS3, SPG21, SPN, SPOCK2, SPPL2A, SPSB3, SPTAN1, SQSTM1, SRA1, SREK1, SRGN, SRI, SRP14, SRP54, SRP72, SRP9, SRPK1, SRPRA, SRRM1, SRRM2, SRRT, SRSF1, SRSF10, SRSF11, SRSF2, SRSF3, SRSF4, SRSF5, SRSF7, SRSF9, SS18L2, SSB, SSBP1, SSH2, SSNA1, SSR1, SSR2, SSR3, SSR4, SSRP1, SSU72, ST13, STAG1, STAG2, STAM, STARD3NL, STAT1, STAT3, STIM1, STING1, STIP1, STK10, STK17A, STK17B, STK38, STK4, STMN1, STOM, STOML2, STRAP, STX10, SUB1, SUCLG1, SUGT1, SUMF2, SUMO1, SUMO2, SUMO3, SUN2, SUPT16H, SUPT4H1, SURF4, SUSD3, SUZ12, SVBP, SYAP1, SYF2, SYNCRIP, SYNE1, SYNE2, SYNGR2, SYNRG, SYPL1, SYTL1, TACC1, TACC3, TADA3, TAF11, TAF12, TAF1D, TAF6, TAF7, TAF9, TAGAP, TAGLN2, TALDO1, TANK, TAP1, TAPBP, TARS1, TAX1BP1, TBC1D10C, TBC1D4, TBCA, TBCB, TBCC, TBL1XR1, TC2N, TCEA1, TCF19, TCF25, TCF7, TCIRG1, TCP1, TDG, TECR, TERF2IP, TES, TESC, TESPA1, TEX264, TFDP1, TGFBR3, TGOLN2, THEM4, THEMIS, THOC3, THRAP3, THYN1, TIAL1, TIGIT, TIMCC, TIMM10, TIMM13, TIMM23, TIMM50, TIMM8B, TIMP1, TINF2, TK1, TKT, TLE5, TLK1, TLN1, TM2D1, TM7SF3, TM9SF2, TMA7, TMBIM1, TMBIM6, TMC6, TMC8, TMCO1, TMED10, TMED2, TMED3, TMED4, TMED5, TMED9, TMEM106C, TMEM109, TMEM11, TMEM123, TMEM126A, TMEM147, TMEM14A, TMEM14B, TMEM160, TMEM165, TMEM167A, TMEM179B, TMEM18, TMEM183A, TMEM208, TMEM219, TMEM230, TMEM243, TMEM258, TMEM41B, TMEM50A, TMEM59, TMEM9B, TMF1, TMOD3, TMPO, TMSB10, TMSB4X, TMUB1, TMX1, TMX4, TNFAIP3, TNFAIP8, TNFRSF14, TNFRSF1A, TNFRSF1B, TNIP1, TNRC6B, TOMM20, TOMM22, TOMM5, TOMM7, TOP2A, TOPBP1, TOR3A, TOX, TPGS2, TPI1, TPM3, TPM4, TPP2, TPR, TPRKB, TPST2, TPT1, TPX2, TRA2A, TRA2B, TRADD, TRAF3IP3, TRAM1, TRAPPC1, TRAPPC2L, TRAPPC3, TRAT1, TRIB2, TRIM22, TRIM27, TRMT112, TRNAU1AP, TROAP, TSC22D3, TSEN15, TSEN54, TSLIG1, TSN, TSPAN14, TSPO, TSR2, TSTD1, TTC17, TTC3, TTC39C, TUBA1A, TUBA1B, TUBA1C, TUBA4A, TUBB, TUBB4B, TUFM, TUSC2, TWF2, TXN, TXN2, TXNDC17, TXNDC9, TXNIP, TXNL1, TXNRD1, TYMS, U2AF2, U2SURP, UBA2, UBA3, UBA52, UBAC2, UBB, UBC, UBE2A, UBE2B, UBE2C, UBE2D2, UBE2D3, UBE2I, UBE2J1, UBE2J2, UBE2K, UBE2L3, UBE2L6, UBE2N, UBE2T, UBE2V1, UBE2V2, UBE3A, UBL5, UBL7, UBXN1, UBXN4, UCHL3, UCP2, UFC1, UFM1, UGP2, UHMK1, UHRF1, UNG, UPF2, UPP1, UQCC2, UQCR10, UQCR11, UQCRB, UQCRC1, UQCRC2, UQCRFS1, UQCRH, UQCRHL, UQCRQ, URM1, USB1, USP1, USP10, USP15, USP3, USP34, USP39, USP48, UXT, VAMP5, VAMP8, VAPA, VBP1, VCF1, VCP, VDAC1, VDAC2, VDAC3, VIM, VMA21, VMP1, VOPP1, VPS13A, VPS13C, VPS25, VPS26A, VPS28, VPS29, VPS35, VPS36, VPS4B, VTA1, VTI1B, WASF2, WBP11, WDR1, WDR33, WDR45, WDR54, WDR76, WDR83OS, WIPF1, WNK1, WSB1, WTAP, XPO1, XRCC5, XRCC6, XRN1, XRN2, XTBD1, YARS1, YBX1, YDJC, YEATS4, YIF1B, YIPF4, YME1L1, YPEL5, YTHDC1, YTHDF2, YWHAB, YWHAE, YWHAH, YWHAQ, YWHAZ, YY1, ZAP70, ZBTB35, ZBTB38, ZC3H15, ZC3HAV1, ZCRB1, ZDHHC12, ZDHHC20, ZDHHC3, ZDHHC6, ZEB2, ZFAND6, ZFP36, ZFP36L1, ZFP36L2, ZFR, ZGPAT, ZNF106, ZNF207, ZNF22, ZNF292, ZNF511, ZNF638, ZNF644, ZNF655, ZNF683, ZNF706, ZNF800, ZNG1A, ZNHIT1, ZNHIT3, ZRANB2, ZWINT, ZYX

Column: 41467_2020_18513_MOESM5_ESM.xlsx-e_5_10x_Expanded_T_cell_clones-gene
Caption: and immediately (0.5–4 h) processed for mass cytometry (CyTOF) and single-cell RNA sequencing (Fig. **1a**)  Supplementary Data 1
Genes (1356): ABI3, ABRACL, ACAT2, ACOT7, ACP5, ACTB, ACTG1, ACTN4, ACTR2, ACYP1, ADGRE5, ADGRG1, ADI1, ADRM1, ADSL, ADTRP, AFTPH, AHNAK, AIP, AK2, AK3, AKIP1, AKIRIN2, AKR7A2, ALDOA, ALOX5AP, AMD1, ANAPC11, ANKRD10, ANKRD12, ANLN, ANP32B, ANP32E, ANTXR2, ANXA1, ANXA11, ANXA2, ANXA5, ANXA6, AP1S1, AP2S1, AP3B1, APH1A, APMAP, APOBEC3C, APOBEC3G, APRT, AQP3, ARF1, ARHGAP15, ARHGAP25, ARHGDIB, ARHGEF6, ARID5B, ARL6IP1, ARL6IP5, ARL6IP6, ARPC1B, ARPC2, ARPC3, ARPC5, ARPC5L, ASF1B, ASPM, ATAD2, ATAD5, ATF4, ATG3, ATM, ATP1B1, ATP1B3, ATP2B1, ATP5F1A, ATP5F1B, ATP5F1C, ATP5F1D, ATP5F1E, ATP5MC2, ATP5MC3, ATP5MF, ATP5MG, ATP5MJ, ATP5PB, ATP5PF, ATP6V1F, ATP6V1G1, AURKB, B2M, B4GALT1, BANF1, BARD1, BATF, BAX, BAZ1B, BBLN, BECN1, BIN2, BIRC3, BIRC5, BLM, BLOC1S1, BRCA1, BRCA2, BST2, BTF3, BTG1, BTG3, BUB3, C12orf57, C12orf75, CACYBP, CALM2, CALM3, CALR, CAMK4, CAP1, CAPG, CAPZB, CARD16, CARHSP1, CASP2, CASP3, CAST, CBX3, CBX5, CCDC167, CCDC34, CCL3, CCL3L3, CCL4, CCL4L2, CCL5, CCM2, CCNA2, CCNB2, CCND3, CCNI, CCR4, CCR7, CCT5, CCT6A, CCT8, CD2, CD247, CD27, CD28, CD320, CD37, CD3D, CD4, CD44, CD48, CD5, CD52, CD59, CD6, CD63, CD69, CD7, CD70, CD74, CD79B, CD82, CD8A, CD8B, CD99, CDC14A, CDC25B, CDC42SE1, CDC42SE2, CDC45, CDCA2, CDCA3, CDCA4, CDCA5, CDCA7, CDCA8, CDIP1, CDK1, CDK2, CDK2AP2, CDK4, CDK5RAP2, CDKN1B, CDKN2A, CDKN3, CENPE, CENPF, CENPH, CENPK, CENPM, CENPN, CENPU, CENPW, CEP57, CFAP20, CFL1, CHAMP1, CHCHD2, CHCHD3, CHD2, CHEK1, CIAO2A, CIP2A, CISH, CKAP2, CKAP2L, CKAP5, CKLF, CKS1B, CKS2, CLEC2B, CLEC2D, CLIC1, CLIC3, CLSPN, CLTA, CMC1, CMC2, CMTM6, CMTM7, CNN2, CNTRL, COA3, COA4, COMMD6, COMMD7, CORO1A, CORO1B, COTL1, COX17, COX20, COX5A, COX5B, COX6A1, COX6C, COX7A2, COX7B, COX8A, COXFA4, CPAP, CPNE2, CPSF6, CREM, CRIP1, CRTAP, CSGALNACT1, CSK, CST7, CSTB, CTLA4, CTSA, CTSB, CTSC, CTSW, CUTA, CX3CR1, CXCL13, CXCR3, CXCR4, CXCR6, CYB5B, CYCS, CYFIP2, CYLD, CYSTM1, CYTH1, CYTIP, DBF4, DBI, DCTN2, DCTN3, DCXR, DDB2, DDOST, DDX11, DDX17, DDX39A, DDX46, DDX5, DEK, DENND2D, DEPDC1B, DHFR, DHX15, DIAPH1, DLGAP5, DNAJB11, DNAJC8, DNAJC9, DNMT1, DNPH1, DOCK10, DOCK2, DOK2, DPM2, DRAP1, DSN1, DTYMK, DUSP1, DUSP16, DUSP2, DUSP4, DUT, DYNC2I2, DYNLL1, DYNLRB1, EBP, ECT2, EEF1A1, EEF1B2, EEF1D, EEF2, EEIG1, EIF1, EIF2AK2, EIF3A, EIF3E, EIF3G, EIF3I, EIF3L, EIF4A2, EIF4A3, EIF4B, EIF4E, EIF4EBP1, EIF4G2, ELAVL1, ELOC, ELOVL1, ELOVL5, EMB, EMC6, EML4, ENO1, ENSA, EPB41, EPS15, EPSTI1, ERGIC3, ERH, ETS1, EWSR1, EXOSC8, EXOSC9, EZH2, EZR, F2R, F5, FABP5, FAM111A, FAM111B, FANCA, FANCG, FANCI, FANK1, FAS, FAU, FBL, FBXL5, FBXO5, FCGR3A, FCMR, FCRL3, FCRL6, FDPS, FEN1, FGFBP2, FGR, FIBP, FKBP11, FKBP1A, FKBP5, FLNA, FLT3LG, FOS, FOXN3, FOXP1, FOXP3, FRG1, FRMD4B, FTH1, FTL, FUS, FXYD5, FYB1, FYN, G3BP2, GAPDH, GATA3, GBP2, GBP5, GET3, GGCT, GGH, GIMAP4, GIMAP7, GINS2, GLIPR1, GLIPR2, GLRX, GLRX3, GLUD1, GMFG, GMNN, GMPS, GNB2, GNG10, GNG2, GNG5, GNLY, GNPTAB, GPAA1, GPR25, GPSM3, GPX1, GSTK1, GSTO1, GSTP1, GTF2A2, GTF2H5, GTF3C6, GTSE1, GUK1, GUSB, GYG1, GZMA, GZMB, GZMH, GZMK, GZMM, H1-2, H1-3, H1-4, H1-5, H2AX, H2AZ1, H2AZ2, H3-3A, H3-3B, H4C3, HADH, HADHA, HAPLN3, HAT1, HAUS4, HBS1L, HCFC1R1, HCLS1, HCST, HDAC1, HDAC2, HELLS, HERPUD1, HIGD2A, HINT1, HINT2, HIRIP3, HLA-A, HLA-B, HLA-C, HLA-DMA, HLA-DMB, HLA-DPA1, HLA-DPB1, HLA-DQA1, HLA-DQA2, HLA-DQB1, HLA-DRA, HLA-DRB1, HLA-DRB5, HLA-E, HLTF, HMGA1, HMGB1, HMGB2, HMGB3, HMGN1, HMGN2, HMGN3, HMGXB4, HNRNPA1, HNRNPA2B1, HNRNPA3, HNRNPAB, HNRNPC, HNRNPD, HNRNPDL, HNRNPF, HNRNPM, HNRNPR, HNRNPU, HOPX, HPGD, HPRT1, HS3ST3B1, HSBP1, HSD17B10, HSP90AA1, HSP90AB1, HSPA14, HSPA1A, HSPA8, HSPD1, HTATIP2, HTATSF1, IAH1, ICOS, IDH2, IDS, IER2, IFI16, IFI27L1, IFI35, IFI44L, IFI6, IFITM1, IFITM2, IFITM3, IFNAR2, IFNG, IFT25, IGBP1, IKBKE, IKZF1, IKZF2, IKZF3, IL10RA, IL21R, IL2RA, IL2RB, IL2RG, IL32, IL6R, IL7R, ILF2, ILF3, IMPDH2, INO80E, INPP4B, INSIG1, IQGAP1, IQGAP2, IRF1, IRF7, ISG15, ISG20, ITGA1, ITGA4, ITGB1, ITGB1BP1, ITGB2, ITGB3BP, ITK, ITM2A, ITM2B, ITM2C, JAK1, JAK3, JAKMIP1, JPT1, JUN, JUNB, KDM2A, KDSR, KHDRBS1, KIF11, KIF14, KIF15, KIF20B, KIF22, KIF23, KIF2A, KIFC1, KLF2, KLF6, KLRB1, KLRC1, KLRD1, KLRG1, KNL1, KNTC1, KPNA2, KRR1, LAG3, LAIR2, LAMTOR4, LAP3, LAPTM5, LAT, LAYN, LBH, LBR, LCP1, LCP2, LDHA, LDHB, LDLRAD4, LEPROTL1, LGALS1, LGALS3, LIG1, LIMD2, LITAF, LMAN2, LMNA, LMNB1, LNPEP, LPAR2, LPP, LRP10, LRR1, LRRC58, LRRC59, LRRFIP1, LSM2, LSM3, LSM4, LSM5, LSP1, LTB, LUC7L2, LUC7L3, LY6E, LYAR, LYPLA1, LYST, MACF1, MACROH2A1, MAD2L1, MAD2L2, MAF, MAGEH1, MAGOH, MAGOHB, MANF, MAP4K1, MAPK1IP1L, MAPKAPK3, MAST4, MAX, MBNL1, MBP, MCL1, MCM10, MCM2, MCM3, MCM4, MCM5, MCM6, MCM7, MCUR1, MDH1, MEA1, MEI1, MELK, MICAL1, MICAL2, MIF, MIIP, MIS18BP1, MKI67, MND1, MPC2, MPG, MPHOSPH9, MRPL13, MRPL27, MRPL37, MRPL51, MRPL52, MRPL57, MRPS16, MRPS6, MSH6, MSN, MT-ATP6, MT-ATP8, MT-CO1, MT-CO3, MT-CYB, MT-ND1, MT-ND2, MT-ND3, MT-ND4, MT-ND4L, MT-ND5, MT-ND6, MT1E, MT1X, MT2A, MTA2, MTCH2, MTHFD1, MTHFD2, MTSS1, MVP, MX1, MXD3, MYADM, MYC, MYL12A, MYL12B, MYL6, MYO1G, MZT1, MZT2B, N4BP2L2, NABP2, NACA, NAMPT, NAP1L1, NAP1L4, NAPG, NASP, NBEAL1, NCAPD2, NCAPD3, NCAPG, NCAPG2, NCAPH, NCAPH2, NCF4, NDC80, NDFIP1, NDFIP2, NDUFA2, NDUFA6, NDUFAB1, NDUFB1, NDUFB11, NDUFB2, NDUFB3, NDUFB4, NDUFB5, NDUFB6, NDUFC1, NDUFS3, NDUFS5, NDUFS6, NDUFS8, NDUFV2, NEIL3, NELFCD, NFKBIA, NHERF1, NIBAN1, NICOL1, NINJ1, NINJ2, NKG7, NONO, NOP10, NOP53, NOP56, NOP58, NOSIP, NPC2, NPM1, NPRL2, NRM, NSD2, NSD3, NT5C, NUCB1, NUCB2, NUCKS1, NUCLEOLIN, NUDC, NUDT1, NUDT21, NUDT5, NUF2, NUP107, NUP210, NUP50, NUP93, NUSAP1, NUTF2, NXT1, OAS1, OASL, OAZ1, OGDH, OPTN, ORC6, OS9, OST4, OXCT1, P2RY8, PA2G4, PABPC1, PAFAH1B3, PAG1, PAICS, PAK2, PARK7, PARP1, PAXX, PBRM1, PBX4, PBXIP1, PCMT1, PCNA, PDCD1, PDCD4, PDCD5, PDE4B, PDIA3, PDIA6, PDLIM1, PDS5B, PEBP1, PELI1, PFDN2, PFDN4, PFDN5, PFN1, PGAM1, PGK1, PGM2L1, PHF19, PHF5A, PHLDA1, PHPT1, PHTF2, PI16, PIGT, PIH1D1, PIK3R1, PIM2, PIN1, PITHD1, PKM, PKMYT1, PLAAT3, PLAAT4, PLAC8, PLEK, PLP2, PLSCR1, PMAIP1, PMM1, PMVK, PNRC1, POLD2, POLD3, POLE3, POLR2E, POLR2K, POMP, POU2F2, PPA1, PPDPF, PPIA, PPIH, PPM1G, PPM1K, PPP1CA, PPP1R15A, PPP2R5C, PPP4C, PRC1, PRDM1, PRDX1, PRDX2, PRDX3, PRDX5, PRF1, PRIM1, PRKCB, PRKCH, PRKDC, PRNP, PRPF8, PRPS1, PRPSAP1, PRRC2A, PRSS23, PSAP, PSIP1, PSMA3, PSMA5, PSMA7, PSMB10, PSMB2, PSMB3, PSMB6, PSMB8, PSMB9, PSMC1, PSMC3, PSMD14, PSMD7, PSMD8, PSME1, PSME2, PSMG1, PSMG2, PTBP1, PTBP3, PTGDR, PTGER2, PTGES3, PTMA, PTPN1, PTPN6, PTPN7, PTPRC, PTPRCAP, PTRHD1, PTTG1, PUF60, R3HDM4, RAB11A, RAB11FIP1, RAB1B, RAB27A, RAB8A, RAC2, RACGAP1, RACK1, RAD21, RAD23A, RAD51, RAD51AP1, RAD51C, RALY, RAN, RANBP1, RAP1A, RAP1B, RAP1GAP2, RASGRP1, RASSF1, RBBP4, RBBP6, RBBP7, RBBP8, RBL1, RBM17, RBM3, RBM39, RBM8A, RBMX, RBPJ, RBX1, REEP5, RERE, RESF1, REXO2, RFC1, RFC2, RFC4, RFC5, RGS1, RGS10, RHBDD2, RHEB, RHOA, RHOF, RHOG, RHOH, RIF1, RIPOR2, RNASEH2A, RNASEH2B, RNASEH2C, RNASET2, RNF10, RNF149, RNF213, RNPS1, ROMO1, RORA, RPA2, RPA3, RPL10, RPL10A, RPL11, RPL12, RPL13, RPL13A, RPL14, RPL15, RPL17, RPL18, RPL18A, RPL19, RPL21, RPL22, RPL23, RPL23A, RPL24, RPL26, RPL26L1, RPL27, RPL27A, RPL28, RPL29, RPL3, RPL30, RPL31, RPL32, RPL34, RPL35, RPL35A, RPL36, RPL36A, RPL36AL, RPL37, RPL37A, RPL38, RPL39, RPL39L, RPL4, RPL41, RPL5, RPL6, RPL7, RPL7A, RPL8, RPL9, RPLP0, RPLP1, RPLP2, RPN1, RPS10, RPS11, RPS12, RPS13, RPS14, RPS15, RPS15A, RPS16, RPS18, RPS19, RPS19BP1, RPS2, RPS20, RPS21, RPS23, RPS24, RPS25, RPS26, RPS27, RPS27A, RPS27L, RPS28, RPS29, RPS3, RPS3A, RPS4X, RPS4Y1, RPS5, RPS6, RPS6KA5, RPS7, RPS8, RPS9, RPSA, RRM1, RRM2, RSBN1, RSRC1, RSRP1, RTKN2, RTN3, RUVBL2, S100A10, S100A11, S100A4, S100A6, S1PR1, S1PR5, SAE1, SAMD3, SAMD9, SAMD9L, SAMHD1, SARAF, SAT1, SCAND1, SCCPDH, SDF2L1, SDF4, SEC11C, SEC14L1, SELL, SELPLG, SERF2, SERINC1, SET, SF1, SF3A2, SF3B1, SF3B2, SF3B4, SF3B6, SGMS1, SGO2, SH2D1A, SH2D2A, SH3BGRL, SH3BGRL3, SHISA5, SHMT2, SIRPG, SIT1, SIVA1, SKA2, SKAP1, SLA, SLAMF1, SLBP, SLC12A6, SLC20A1, SLC25A3, SLC25A39, SLC25A5, SLC25A6, SLC2A3, SLC38A1, SLC44A2, SLF1, SLFN5, SMAP2, SMARCE1, SMC1A, SMC2, SMC3, SMC4, SMC6, SMCHD1, SMIM12, SMS, SNRNP25, SNRPA, SNRPB, SNRPC, SNRPD1, SNRPD3, SNRPE, SNRPF, SNRPG, SNX10, SNX20, SNX5, SOCS2, SOD1, SORL1, SP100, SPAG7, SPC25, SPCS3, SPN, SPOCK2, SPON2, SPTSSA, SREK1, SRGN, SRP14, SRSF1, SRSF10, SRSF2, SRSF3, SRSF4, SRSF5, SRSF7, SSRP1, STAM, STAT1, STAT3, STAT4, STING1, STIP1, STK17B, STK4, STMN1, STN1, STOM, SUB1, SUMO1, SUMO2, SUMO3, SUPT16H, SURF4, SUSD3, SVBP, SYNE1, SYNE2, SZRD1, TACC1, TACC3, TADA3, TAF15, TAGAP, TAGLN2, TALDO1, TAP1, TAPBP, TBC1D4, TBCA, TC2N, TCAF2, TCEA1, TCF19, TCF7, TCP1, TECR, TENT5C, TEX264, TEX30, TFDP1, TGFBR3, THEM4, THEMIS, THOC3, THOC6, TIGIT, TIMELESS, TIMP1, TK1, TLE5, TLK1, TMBIM6, TMED9, TMEM106C, TMEM107, TMEM109, TMEM123, TMEM134, TMEM14A, TMEM50A, TMOD3, TMPO, TMSB10, TMSB4X, TMX1, TNFRSF14, TNFRSF18, TNFRSF1B, TNFRSF4, TNIK, TNIP1, TOMM5, TOMM7, TOP2A, TOPBP1, TOR3A, TOX, TPGS2, TPI1, TPM3, TPM4, TPP1, TPR, TPST2, TPT1, TPX2, TRA2B, TRAF3IP3, TRAK2, TRAPPC1, TRAT1, TRIM22, TRNAU1AP, TSC22D3, TSEN15, TSPAN14, TSPO, TTC38, TTC39C, TTK, TTN, TUBA1A, TUBA1B, TUBA1C, TUBA4A, TUBB, TUBB4B, TUBG1, TWF2, TXN, TXNDC17, TXNIP, TYMP, TYMS, UBA2, UBA52, UBB, UBC, UBE2A, UBE2B, UBE2C, UBE2D2, UBE2I, UBE2L6, UBE2N, UBE2T, UBL7, UCP2, UFC1, UFD1, UGP2, UHRF1, UNG, UQCC2, UQCR10, UQCRB, UQCRC1, UQCRH, UQCRQ, URM1, USP1, USP15, UTRN, VAMP5, VDAC1, VDAC3, VIM, VMA21, VMP1, VPS13C, VPS25, VPS29, VRK1, WASHC3, WDHD1, WDR1, WDR54, WDR76, WSB1, XAF1, XPO1, XRCC5, XRCC6, YBX1, YEATS4, YIPF3, YWHAB, YWHAE, YWHAQ, YWHAZ, ZAP70, ZBTB38, ZC2HC1A, ZC3H12D, ZCRB1, ZDHHC12, ZEB2, ZFP36, ZFP36L2, ZNF683, ZWINT, ZYX
